Paper: PMC6525305
Gene lists read by software from the paper's tables and supplementary files (Rummagene). Names were converted to human gene symbols, whatever the organism studied; row order is not kept.

Column: NIHMS1527201-supplement-4.xlsx-Cluster_0_Markers-gene
Caption: After cell filtering and quality control (Figures S2A–S2J; **Table S3**)
Genes (258): ABRACL, ACKR3, ACTC1, ADAM19, AK4, ANKRD1, APLP2, APOA2, APOC1, APOE, ATPAF2, B3GNT2, BCAT1, BEX1, BNIP3, C1orf21, CALB1, CALD1, CALR, CAMKMT, CAVIN3, CBX5, CCDC141, CCDC81, CCKBR, CCL2, CCN1, CCN2, CCNB1IP1, CCND1, CCND2, CCNG1, CD24, CDA, CDC42, CDC42EP3, CDH2, CENPF, CER1, CKS1B, CLN8, CMTM7, CNTNAP2, COA5, COL5A2, COL6A1, COLEC12, CPE, CRABP1, CRABP2, CRB3, CRELD2, CTBP2, CWC27, CXCR4, CYP26A1, DEK, DIABLO, DIO3, DMKN, DNAJC15, DPYSL3, DUSP23, DUSP4, DUSP6, DUT, ENSA, EPSTI1, F3, FAM167A, FAM3C, FEZ1, FGF17, FLNC, FREM1, FRZB, FSCN1, FST, FSTL1, FTL, FZD5, GAL, GATA4, GATA6, GGCT, GJA1, GNG5, GPC4, GPR37, GPRC5C, GRP, GSC, GULP1, GYPB, GYPE, H4C3, HAPLN1, HEBP2, HEG1, HHEX, HIGD1A, HIPK2, HLA-A, HLA-B, HMGA1, HMGA2, HMGB2, HMGN2, HSP90AA1, HSP90B1, HSPA5, HSPB1, HSPD1, HSPE1, ID1, ID2, ID3, IER3, IGFBPL1, IL11, IRF2BPL, ISG15, ITGB5, L1TD1, LAPTM4A, LAPTM4B, LDHB, LEFTY1, LEFTY2, LHX1, LMCD1, LSM8, LY6E, LYPD1, MAD2L2, MANEA, MANF, ME2, MFAP4, MGST2, MRPL32, MRPS6, MT2A, MYL6, MYL7, MYL9, NAP1L1, NASP, NCAM1, NEXN, NHERF1, NODAL, NPC2, NPM3, NPPA, NPPB, NREP, NTS, NUAK1, NUCKS1, NUCLEOLIN, NXN, OCIAD2, OST4, OSTC, OTX2, PCLAF, PDIA4, PDIA6, PDLIM1, PHACTR2, PHLDA1, PITX2, PKDCC, PLAC9, PLAU, PLRG1, PLXNA2, PMAIP1, PODXL, POU5F1, PPIB, PPME1, PRDM1, PRDX5, PRMT1, PRSS1, PRXL2A, PTGR1, PTMA, PTPN14, PTTG1, RAB17, RAB31, RANBP1, RARRES2, RBPMS, RGS16, RGS5, RHOBTB3, RIMS2, RNF130, RNF8, RPRM, S100A10, S100A13, S100A14, S100A16, S1PR3, SDC2, SDF2L1, SEMA3E, SEMA5A, SEMA6A, SERHL2, SERPINB9, SERPINE2, SFRP1, SH3BGR, SHISAL2B, SINHCAF, SLC2A3, SLC38A5, SLC5A3, SLC7A5, SMS, SOX17, SPATS2L, SREK1IP1, SSBP3, TAGLN2, TBCA, TCEA1, TERF1, THBS1, TIMP3, TKT, TMEM141, TMEM14B, TMEM14C, TMSB10, TMSB15B, TNNC1, TNNT1, TOMM20, TRIB3, TSEN15, TTN, TUBA1A, TUBB2B, TUBB3, UBE2C, UBE2S, UNC50, UNC5B, VAPA, VIM, WFDC2

Column: NIHMS1527201-supplement-4.xlsx-Cluster_1_Markers-gene
Caption: After cell filtering and quality control (Figures S2A–S2J; **Table S3**)
Genes (368): ABRACL, ACKR3, ACTA1, ACTC1, ADAM19, AK4, ANKRD1, ANXA1, ANXA2, ANXA3, APELA, APLP2, APOA1, APOA2, APOC1, APOE, ARL4D, ATF5, ATP5MK, ATP6V0E1, ATPAF2, AZIN1, B2M, B3GNT2, B3GNT7, BCAT1, BEX1, BEX3, BHLHE40, BIRC5, BMP2, BNIP3, BST2, CALD1, CALR, CAMKMT, CAVIN3, CCDC141, CCDC81, CCKBR, CCL2, CCN1, CCN2, CCNB1IP1, CCND1, CCNG1, CD24, CD63, CD9, CDA, CDC42, CDC42EP3, CDH2, CENPF, CER1, CKB, CKS1B, CLIC1, CLN8, CMTM7, CNN2, CNTNAP2, COA5, COL4A1, COL5A2, COL6A1, COLEC12, CPE, CRB3, CRELD2, CST3, CTBP2, CTSV, CWC27, CXCR4, CXXC5, CYP26A1, DBI, DDT, DEK, DIABLO, DIAPH2, DIO3, DLC1, DMKN, DNAJC15, DPCD, DPPA4, DPYSL3, DSTN, DTD1, DTWD2, DUSP23, DUSP4, DUSP6, ENSA, EPCAM, EPSTI1, ERBB4, ERRFI1, FAM124A, FAM167A, FAM184A, FAM3C, FAT3, FERMT2, FEZ1, FGF17, FGFR1, FLNA, FLNB, FOXA2, FOXH1, FREM1, FRZB, FSCN1, FST, FSTL1, FTL, FXYD6, FZD5, FZD7, GABRB3, GADD45B, GAL, GATA4, GATA6, GGCT, GJA1, GNG5, GPC4, GPC6, GPRC5C, GRP, GSC, GSTO1, GULP1, GYPB, H4C3, HAS2, HEG1, HERPUD1, HHEX, HIGD1A, HIPK2, HLA-A, HMGA1, HMGA2, HMGB2, HMGN2, HSP90B1, HSPA5, HSPB1, HSPD1, HSPE1, ID1, ID3, IER3, IFITM1, IFITM3, IGFBP2, IGFBP6, IGFBPL1, IL11, IRF2BPL, ISG15, ITGB1, ITGB5, IVNS1ABP, KITLG, KLF6, KLK1, KPNA2, KRT18, KRT19, KRT8, LAPTM4A, LARP4, LEFTY1, LEFTY2, LIMA1, LIN28A, LMCD1, LRATD2, LRIG3, LSM8, LY6E, LYPD1, MAD2L2, MAGED1, MAGED2, MANEA, MANF, MDFI, MDH2, ME2, MFAP4, MGST2, MGST3, MRPL22, MRPL32, MRPS6, MT2A, MTDH, MYADM, MYL4, MYL6, MYL7, MYL9, MZT1, NANOG, NAP1L1, NASP, NDUFV2, NECTIN2, NEFM, NEXN, NHERF1, NODAL, NPC2, NPM3, NPPB, NREP, NRP2, NTS, NUCKS1, NXN, OAZ2, OBSL1, OCIAD2, OST4, OSTC, OTX2, PCBD1, PCBP4, PCDH10, PCLAF, PDGFB, PDHA1, PDHB, PDIA4, PDIA6, PDLIM1, PDLIM7, PERP, PHACTR2, PHC1, PHLDA1, PITX2, PLAC9, PLAU, PLRG1, PLXNA2, PMAIP1, PODXL, POU5F1, PPA1, PPIB, PPME1, PRDM1, PRDX2, PRDX5, PRMT1, PRSS1, PRSS23, PRXL2A, PTGR1, PTMA, PTPN14, PTTG1, RAB17, RABAC1, RBM8A, RBPMS, RGS16, RGS5, RHOBTB3, RHOC, RIMS2, RIPK2, RNF130, RNF8, RPL39L, RPRM, S100A10, S100A13, S100A14, S100A16, S1PR3, SCGB3A2, SDC2, SDF2L1, SEC61G, SELENOS, SELENOT, SEMA3E, SEMA5A, SEMA6A, SERPINB9, SERPINE2, SFRP1, SFRP2, SH3BGR, SH3BGRL3, SH3RF1, SHISA2, SHISAL2B, SKP2, SLC2A3, SLC38A5, SLC3A2, SLC5A3, SLC7A5, SLIT2, SMS, SOX17, SOX2, SPARC, SPATS2L, SPINT2, SPTBN1, SPTSSA, SREK1IP1, SSBP3, STC1, SVIL, TAGLN, TAGLN2, TBCA, TCF4, TERF1, TGFB1, TKT, TM7SF2, TMEM141, TMEM14B, TMEM14C, TMSB10, TMSB15B, TNNC1, TOMM20, TPM2, TRIB3, TSEN15, TTN, TTYH3, TUBA1A, TUBA1C, TUBA4A, TUBB2A, TUBB2B, TUBB3, TUBB6, UBE2C, UBE2S, UGP2, UNC50, UNC5B, UPP1, UQCRC1, USP44, VASP, VCP, VIM, WFDC2, YBX1, YPEL5, ZNF738

Column: NIHMS1527201-supplement-4.xlsx-Cluster_2_Markers-gene
Caption: After cell filtering and quality control (Figures S2A–S2J; **Table S3**)
Genes (385): ABRACL, ACAT2, ACKR3, ACOX3, ACTA1, ACTB, ACTC1, ACTN1, ACTN4, ADAM19, ADH5, ADM, AGRN, AHNAK, ALDH2, ALDOA, ALPL, ANGPT2, ANKMY2, ANKRD1, ANKRD33B, ANXA11, ANXA2, ANXA3, ANXA5, AP1S2, APOA2, APOC1, ARG2, ARL4C, ARL4D, ARL6IP1, ASNS, ATF5, ATP1B1, ATPAF2, AXL, BCL2L1, BEX1, BEX3, BMP2, BMP4, BNIP3, BTG3, BZW2, C1orf21, CALCA, CALD1, CALR, CAMKMT, CAPN2, CAVIN1, CAVIN3, CCDC81, CCKBR, CCL2, CCN1, CCN2, CCND1, CCND2, CCNG1, CCNI, CCT2, CCT5, CCT8, CD24, CD9, CDH1, CER1, CFLAR, CKS1B, CLDN3, CLDN6, CLDN7, CLN8, CLU, CNIH4, CNN3, CNTNAP2, COL18A1, COL4A1, COL5A2, COL9A3, COPS9, COTL1, COX7B, CPE, CRABP1, CRABP2, CRELD2, CRIPTO, CST1, CTNNAL1, CTSV, CWC27, CXADR, CXCR4, DAB2, DAG1, DEK, DIO3, DNAJA1, DNAJC15, DSC2, DSG2, DUSP4, DUSP6, EIF5, ENO1, ENO2, ENSA, EOMES, EPCAM, EPSTI1, ERBB4, ERICH2, ERP29, ETFB, EXOSC8, EZR, F3, FBN2, FGF17, FHL2, FLNC, FLVCR1, FN1, FREM1, FST, FSTL1, FTL, FZD5, FZD7, FZD8, GABRB3, GAL, GAPDH, GATA3, GATA6, GCNT1, GGCT, GHITM, GJA1, GLRX, GNG5, GOT1, GPC3, GPM6B, GPR37, GSC, GSTO1, GUK1, H4C3, HACD1, HDAC1, HEBP2, HEG1, HHEX, HIGD1A, HIPK2, HLA-A, HLA-B, HLA-C, HMGA2, HSP90AA1, HSP90AB1, HSP90B1, HSPA8, HSPA9, HSPB1, HSPD1, ID1, ID2, ID3, IFITM1, IFITM2, IFITM3, IFRD1, IFT25, IGFBP2, IGFBP5, IGFBP6, IGFBPL1, ISYNA1, ITGB5, JADE1, JPT1, KPNA2, KRT18, KRT19, KRT8, L1TD1, LAMA1, LAPTM4A, LAPTM4B, LDHB, LEFTY1, LEFTY2, LEPROTL1, LHX1, LIN28A, LMCD1, LMNA, LPP, LRATD2, LRIG3, MANF, MCM3, MCM7, ME2, MGST2, MID1IP1, MIXL1, MLLT11, MOBP, MRPL22, MRPL32, MYL11, MYL6B, MYL7, MYL9, NASP, NES, NFKBIA, NHERF1, NME4, NMRK2, NODAL, NOP58, NPC2, NPM1, NPM3, NQO1, NR0B1, NREP, NRP2, NT5C, NUAK1, NUCLEOLIN, NUDC, OST4, OTX2, P3H2, PAPSS1, PCBD1, PCBP4, PCGF5, PDIA4, PEA15, PFKP, PFN2, PHGDH, PHLDA2, PITX2, PKDCC, PKM, PLAAT3, PLCXD1, PLSCR1, PLXNA2, PMAIP1, PMEPA1, PPIB, PPM1K, PRDM1, PRDX3, PRDX4, PRDX5, PRICKLE2, PRKDC, PRMT1, PRODH, PRSS1, PRSS8, PRTG, PSAT1, PSMD6, PSMG1, PTGR1, RAB11FIP1, RAB17, RAB31, RAB3B, RAI14, RARRES2, RCN1, REXO2, RGS5, RHOBTB3, RND3, RNF130, RNF8, ROR2, RPL13A, RPL41, RPRM, RRP9, S100A10, S100A11, S100A14, S100A16, SALL1, SARAF, SDF2L1, SEC11C, SEC61B, SEC61G, SEMA3E, SEMA5A, SERPINB9, SERPINE2, SERPINH1, SHC1, SHISA2, SHISA3, SHISAL2B, SINHCAF, SKIL, SKP2, SLC29A1, SMAD2, SMS, SOD1, SOX4, SPARC, SPINT1, SPTSSA, SREK1IP1, SRSF11, SRSF7, SSB, SSBP3, SSRP1, STC1, TAGLN, TBCA, TBL1XR1, TCEA1, TCEAL9, TESC, TGIF1, THBS1, TIMP1, TJP1, TMEM14B, TMEM14C, TMEM88, TMSB10, TMSB15B, TMSB4X, TNFRSF12A, TNIK, TNNC1, TNNT1, TOMM20, TPI1, TPM2, TRDN, TRIB3, TRIM2, TRIP10, TSEN15, TSKU, TTN, TUBA1B, TUBB3, TUBB6, TXNDC12, TXNRD2, UBC, UCHL1, UNC50, UROD, VAMP8, VAPA, VCAN, VCL, VEGFA, VIM, WDR1, WLS, XRCC5, XRCC6, YPEL5, ZIC2

Column: NIHMS1527201-supplement-4.xlsx-Cluster_3_Markers-gene
Caption: After cell filtering and quality control (Figures S2A–S2J; **Table S3**)
Genes (371): ACIN1, ACKR3, ACTA1, ACTC1, ADH5, ADM, ADRA2A, AHNAK, AK4, AMIGO2, ANGPT2, ANKRD1, ANXA11, ANXA2, ANXA3, ANXA5, AP1S2, APOA1, APOA2, APOC1, APOE, APP, ARHGDIA, ARL4D, ARMC7, ASNS, ASS1, ATF5, ATP5F1A, ATP6V0E1, BBX, BCAT1, BCAT2, BEX1, BEX3, BIRC5, BMP2, BNIP3, C1orf21, CADM1, CALB1, CALD1, CALM2, CALM3, CAMKMT, CARHSP1, CAVIN3, CBX5, CCDC81, CCL2, CCN1, CCND2, CCNG1, CCNI, CD177, CD24, CD48, CDKN3, CENPW, CER1, CHCHD6, CKS1B, CLDN3, CLDN6, CLDN7, CLIC1, CLTA, CNIH4, CNN1, CNOT7, CNTNAP2, COBLL1, COL18A1, COL2A1, COL4A1, COL5A2, COLEC12, COMMD6, COX17, CRABP2, CRB3, CRIP1, CRIPTO, CST1, CTNNAL1, CTSC, CTSV, CWC27, CXADR, CXCR4, CYP26A1, DCBLD2, DDAH2, DDIT3, DIABLO, DKK4, DNAJB11, DNAJC15, DPYSL3, DSTN, DUT, DYNLL1, EBNA1BP2, EEF1A1, EEF1G, EI24, EIF1B, EIF3D, EIF3E, ELL2, ENC1, ENSA, EOMES, EPCAM, EPSTI1, ERBB4, ERP29, ERRFI1, ETS1, FAM13C, FAM184A, FBXO34, FEZ1, FGF17, FLRT3, FLVCR1, FOXA2, FOXO1, FOXQ1, FREM1, FRZB, FZD2, FZD7, FZD8, GABRB3, GADD45B, GAL, GATA4, GCNT1, GHITM, GJA1, GLIPR2, GPC4, GPRC5C, GRP, GSTO1, GYPB, GYPE, H4C3, HACD1, HAPLN1, HAS2, HBD, HEBP2, HERPUD1, HES1, HIGD1A, HINT1, HLA-B, HLA-C, HLA-DRB1, HMGA1, HMGA2, HMGB1, HMGB2, HMGCS1, HMGN2, HS6ST1, HSP90AA1, HSP90B1, HSPA5, HSPA9, HYCC1, ID1, ID3, IDH1, IER3, IFITM1, IGFBP2, IGFBP6, IGFBPL1, IL6ST, ISG15, ITGB5, ITM2A, ITM2B, KANK1, KIF1A, KLF6, KLKB1, KRT18, KRT19, KRT8, LAMTOR2, LAPTM4A, LASP1, LDHA, LEFTY1, LEFTY2, LEPROTL1, LHX1, LIMA1, LIMD2, LMCD1, LMNB1, LRATD2, LRRFIP1, LRRN1, LSM4, LSM8, LYPD1, MAGED2, MAL2, MANF, MAP2K1, MARCKS, MCCC1, MFAP4, MGST2, MIXL1, MMP9, MRPL22, MRPS6, MT2A, MYDGF, MYL7, MYL9, NCAM1, NEXN, NFKBIA, NHERF1, NIBAN1, NMRK2, NODAL, NPC2, NPPA, NPPB, NQO2, NREP, NRP2, NTN1, NUAK1, NUCKS1, NXPH4, OCIAD2, P3H2, P4HA1, PABPC1, PAPSS1, PCBD1, PCP4, PDIA3, PDIA4, PDLIM1, PDLIM2, PDZRN4, PHACTR2, PHGDH, PHLDA1, PHLDB2, PKDCC, PKM, PLAAT3, PLAU, PLD3, PLPP2, PLRG1, PODXL, POLB, POU5F1, PPA1, PRDM1, PRELID1, PRSS1, PSAT1, PSMA2, PSMA6, PTGR1, PTMA, PTPN14, PTTG1, RAB17, RAB25, RANBP1, RANGRF, RAP2B, RBBP4, RBP1, REXO2, RFESD, RHOBTB3, RHOD, RNF130, RNF8, RPRM, RRBP1, RRP7A, RWDD1, S100A10, S100A13, S100A14, S100A16, SDF2L1, SELENOW, SEMA3E, SERHL2, SERPINB9, SFRP1, SH3BGR, SHISAL2B, SKP1, SKP2, SLC25A3, SLC25A5, SLC2A3, SLC39A1, SLC39A14, SLC3A2, SLC5A3, SLC7A5, SOX17, SOX4, SPINT2, SPOCK1, SPRY4, SPTSSA, SREK1IP1, SSBP1, SSBP3, ST8SIA4, STC1, STX12, TAGLN, TALDO1, TBCA, TCEAL9, TENM2, TESC, TFAP2C, TFRC, THBS1, TIMP3, TMA7, TMEM132B, TMEM14B, TMSB15B, TNFRSF12A, TNNC1, TNNT1, TOMM7, TPM2, TPM4, TSLIG1, TSPAN12, TTN, TUBA1A, TUBA1C, TUBB2B, TUT4, UBC, UBE2C, UBE2S, UCHL1, UNC50, UQCRB, UQCRC1, USP18, VAMP8, VIM, WFDC2, ZDHHC2

Column: NIHMS1527201-supplement-4.xlsx-Markers_entered_into_Enrichr-Cluster_0
Caption: After cell filtering and quality control (Figures S2A–S2J; **Table S3**)
Genes (45): ACKR3, APOC1, BEX1, BNIP3, CAMKMT, CAVIN3, CCDC81, CCKBR, CCNG1, CD24, CER1, CXCR4, CYP26A1, DIO3, DUSP4, EPSTI1, FGF17, FZD5, HIGD1A, HMGA2, IGFBPL1, LEFTY1, LEFTY2, MANF, MGST2, MRPS6, NODAL, NPC2, PDLIM1, PHACTR2, PTGR1, S100A13, S100A14, S100A16, SDF2L1, SEMA3E, SFRP1, SHISAL2B, SLC2A3, SOX17, TMEM14B, TTN, TUBB3, UNC50, WFDC2

Column: NIHMS1527201-supplement-4.xlsx-Markers_entered_into_Enrichr-Cluster_1
Caption: After cell filtering and quality control (Figures S2A–S2J; **Table S3**)
Genes (32): CCN2, CCND1, CDA, CENPF, CKS1B, CMTM7, CNTNAP2, COL5A2, COL6A1, DUSP23, FEZ1, FSTL1, FTL, GAL, GULP1, H4C3, ID1, ID3, MAD2L2, MFAP4, OCIAD2, POU5F1, PRSS1, PTTG1, RGS16, SDC2, SEMA6A, SERPINE2, SPATS2L, TMSB15B, TUBB2B, VIM

Column: NIHMS1527201-supplement-4.xlsx-Markers_entered_into_Enrichr-Cluster_2
Caption: After cell filtering and quality control (Figures S2A–S2J; **Table S3**)
Genes (39): ACTA1, ACTC1, ALPL, ANKRD1, ANXA2, BMP2, CALD1, CCN1, CCND1, COTL1, CRABP2, CTSV, EPCAM, F3, FLNC, HLA-B, HLA-C, HSPD1, ID1, ID3, KRT18, KRT19, KRT8, LMNA, MYL11, NMRK2, PHLDA2, PMAIP1, RAB31, RARRES2, S100A10, SPTSSA, TCEA1, TNNC1, TNNT1, TPI1, TXNDC12, TXNRD2, VAPA

Column: NIHMS1527201-supplement-4.xlsx-Markers_entered_into_Enrichr-Cluster_3
Caption: After cell filtering and quality control (Figures S2A–S2J; **Table S3**)
Genes (46): ANGPT2, ARL4D, CALB1, CCND2, CD48, CER1, COL2A1, COL5A2, ELL2, ENC1, ERBB4, FEZ1, FGF17, FREM1, FZD7, GYPB, GYPE, HAPLN1, HEBP2, IER3, IGFBP2, IL6ST, LHX1, LYPD1, MAP2K1, MIXL1, MRPL22, NFKBIA, NODAL, NPPA, NPPB, NRP2, PCP4, PDZRN4, PHLDA1, PKM, PTMA, RHOBTB3, SERHL2, SERPINB9, STC1, TIMP3, TMSB15B, TSPAN12, UBE2S, VIM

Column: NIHMS1527201-supplement-4.xlsx-gRNAs_by_cluster-Target; NIHMS1527201-supplement-3.xlsx-AnnotatedatacTFAP_resultFrame-geneName
Caption: After cell filtering and quality control (Figures S2A–S2J; **Table S3**)
Genes (50): ARNT, ATF3, ATF7, CDC5L, CREB3, CTCF, E2F6, ELF3, EOMES, ESRRA, ETV5, FOXA2, FOXA3, FOXH1, FOXJ3, FOXM1, FOXQ1, GATA4, GATA6, GSC, HBP1, HMBOX1, HSF2, JUND, MAX, MIXL1, MLXIP, MNT, MYBL2, NFE2L2, NFYB, NR5A2, OTX2, PBX2, PITX2, RARA, RREB1, SMAD2, SMAD4, SOX11, SOX17, SP1, TGIF2, USF1, YY1, ZBTB33, ZIC3, ZNF143, ZNF263, ZNF410

Column: NIHMS1527201-supplement-3.xlsx-atacTFAP_scoring-geneName
Caption: transposase-accessible chromatin using sequencing (ATAC-seq) (Figure 1A) revealing 2,905 differentially expressed transcripts (Figure S1C; **Table S2**)
Genes (263): AHR, ALX3, ARID3B, ARNT, ARNT2, ATF1, ATF2, ATF3, ATF7, BACH1, BCL6B, BHLHE40, BMAL1, BPTF, BRCA1, CDC5L, CEBPB, CEBPD, CEBPG, CEBPZ, CENPB, CLOCK, CREB1, CREB3, CREB3L1, CREB3L2, CREM, CTCF, CTCFL, CUX1, CXXC1, DBP, DDIT3, E2F1, E2F3, E2F4, E2F5, E2F6, E2F7, E4F1, ELF1, ELF2, ELF3, ELK1, ELK3, ELK4, EMX1, EOMES, ERF, ESRRA, ETS1, ETS2, ETV1, ETV3, ETV4, ETV5, ETV6, FOS, FOSB, FOSL2, FOXA1, FOXA2, FOXA3, FOXD3, FOXH1, FOXJ2, FOXJ3, FOXK1, FOXM1, FOXO1, FOXO3, FOXO4, FOXP1, FOXP2, FOXQ1, FUBP1, GABPA, GATA4, GATA6, GLI1, GLI2, GLI3, GMEB1, GMEB2, GSC, HBP1, HES1, HESX1, HEY2, HIC2, HIF1A, HINFP, HLTF, HMBOX1, HMGA2, HMX2, HOMEZ, HSF1, HSF2, ID2, ID4, IRF1, IRF2, IRF3, IRF7, IRF9, IRX2, JDP2, JUN, JUND, KLF12, KLF13, KLF15, KLF3, KLF4, KLF5, KLF6, KLF8, LHX4, LIN54, MAFB, MAFF, MAFG, MAX, MAZ, MBD2, MECP2, MEF2A, MEIS1, MEIS3, MGA, MITF, MIXL1, MLX, MLXIP, MNT, MYBL1, MYBL2, MYC, MYCN, MZF1, NANOG, NFAT5, NFATC3, NFE2L2, NFIC, NFIL3, NFKB1, NFKB2, NFYA, NFYB, NFYC, NR0B1, NR1H2, NR2C1, NR2C2, NR2F6, NR3C1, NR4A1, NR5A2, NR6A1, NRF1, ONECUT1, OTX2, PBX1, PBX2, PBX3, PITX2, PKNOX1, PLAG1, POU2F1, POU3F1, POU5F1, POU6F1, POU6F2, PPARA, PPARD, PRDM1, PRDM4, PRRX2, PURA, RARA, RARB, RARG, REL, RELA, REST, RFX1, RFX3, RFX5, RORA, RREB1, RUNX1, RUNX2, RXRA, RXRG, SHOX, SMAD1, SMAD2, SMAD3, SMAD4, SNAI1, SOX10, SOX11, SOX13, SOX15, SOX17, SOX2, SOX21, SOX3, SOX4, SOX5, SOX6, SP1, SP3, SP4, SPIB, SREBF1, SREBF2, SRF, STAT1, STAT2, STAT3, STAT4, STAT6, TBP, TCF12, TCF3, TCF4, TCF7, TCF7L2, TCFL5, TEAD1, TEAD3, TEAD4, TFAP2C, TFAP4, TFCP2, TFDP1, TFE3, TGIF1, TGIF2, THAP1, TP53, USF1, USF2, XBP1, YY1, ZBED1, ZBTB18, ZBTB33, ZBTB4, ZBTB6, ZBTB7B, ZEB1, ZFX, ZIC2, ZIC3, ZNF143, ZNF263, ZNF410, ZNF423, ZNF740
